Gene lists read by software from the paper's tables and supplementary files (Rummagene). Names were converted to human gene symbols, whatever the organism studied; row order is not kept.

Genes (39): NPC1, ETS1, VEGFA, IL33R, CD1D, AICDA, CX3CL1, FCGR2A, LTA, MYC, NQO1, NFKBIZ, CD180, CD74, FAS, CCR7, JAK2, BCL10, TNFSF13B, IFNG, IL10, CXCL10, MERTK, ZEB1, VCAM1, THRA, CD40, PTEN, SH2B3, CD22, FIP1L1, BCL2L11, MYBL1, IL7R, TYROBP, TXNIP, APP, DICER1, CD80
Column: mBio.00288-12.nxml--Unnamed_2
Caption: and displayed as “diseases and disorders” to help categorize gene changes by disease associations (**Table 3**)  Predicted outcome of genes changed in transgenic lymphocytes and lymphomas listed by “diseases and disorders”aFoldchangeCD27PDIA6CHEK2TNFSF14AICDATNFRSF17MMP9LDLRCR2IL6STCASP3CD47BCL6IL9RMSMO1APOECHRNB2PIK3CDLAT2CCR3MALT1LAX1SPP1NF-κB1

Genes (40): CD40, ICOS, PRDM1, BCL6, IL33R, LTA, S100A4, ITK, ICOSLG, IFNG, POSTN, PTEN, CARD11, VAV1, CD80, CD8A, LAT, SEMA4D, CD69, TLR3, BCL10, CD1D, HIP1, CD28, FASLG, PDCD1, RIPK2, PLXNB1, IKZF1, IL15, TP53, S1PR3, SLA2, C4B, TPT1, MDM2, TAL1, KLF2, MYBL1, RGS1
Column: mBio.00288-12.nxml--Unnamed_5

Genes (23): MSMO1, IL6ST, BCL6, CCR3, IL9R, LAT2, PDIA6, AICDA, CASP3, MALT1, TNFSF14, CHRNB2, CHEK2, LAX1, CD47, APOE, SPP1, CD27, MMP9, PIK3CD, TNFRSF17, LDLR, CR2
Column: mBio.00288-12.nxml--Unnamed_8

Paper: PMC3448168
